Paper: PMC10120319
Gene lists read by software from the paper's tables and supplementary files (Rummagene). Names were converted to human gene symbols, whatever the organism studied; row order is not kept.

Column: main.nxml--Protein
Caption: to extensively regulate the cGAS-MITA signaling pathway during the resting state and viral infection (**Table 1**)  Post-translational modifications of cGAS and MITA/STINGSignaling activationcGASUSP29Stimulated cellsRINCKTRIM38RNF185USP14CCP5CCP6KAT5HDAC3MITAAMFRMUL1TRIM56TRIM32RNF115USP20CYLDEIF3S5USP44OTUD5CSKEGFRTBK1N.D.Signaling inhibitionAurBTTLL4TTLL6PPP6CN.DDNA-PKUSP49USP21PPM1ADegradationTRIM30αRNF5TRIM29ULK1PTPN1/2
Genes (33): AURKB, MUL1, TRIM32, TTLL6, TRIM29, ULK1, RNF115, KAT5, AGBL5, USP20, USP44, AGBL4, RNF185, OTUD5, EIF3F, EGFR, HDAC3, USP21, STING1, CYLD, TRIM41, USP49, PPP6C, CSK, TBK1, AMFR, RNF5, PPM1A, USP29, TRIM56, USP14, TRIM38, TTLL4
